Paper: PMC12127203
Gene lists read by software from the paper's tables and supplementary files (Rummagene). Names were converted to human gene symbols, whatever the organism studied; row order is not kept.

Column: Table1.xlsx-Supplementry_Table_1_aMOI-Unnamed_2
Genes (20): TP53, PIK3CA, NBN, ATM, FBXW7, KRAS, MTOR, RAD51, BRAF, ATR, HRAS, PARP1, AKT1, MSH2, ERCC1, PARP2, PTEN, NF1, NRAS, MLH1
